Paper: PMC12049251
Source: Rummagene, which extracts columns of genes from supplementary tables. Genes are given as human symbols even where the study used another organism, and not in the table's order.

Column: 5142090.f1.docx-0-symbol
Genes (71): ADA ARTN AXIN1 CCL11 CCL13 CCL19 CCL2 CCL20 CCL23 CCL25 CCL28 CCL4 CCL7 CCL8 CD244 CD274 CD40 CD5 CD6 CDCP1 CSF1 CST5 CX3CL1 CXCL1 CXCL10 CXCL11 CXCL5 CXCL6 CXCL9 DNER FGF19 HGF IFNG IL10 IL10RA IL10RB IL12B IL13 IL17A IL17C IL18 IL2 IL20RA IL22RA1 IL2RB IL4 IL5 IL6 IL7 KITLG LIF LIFR LTA MMP10 NGF NRTN NTF3 OSM S100A12 SIRT2 SLAMF1 SULT1A1 TGFA TNF TNFRSF11B TNFRSF9 TNFSF10 TNFSF11 TNFSF12 TNFSF14 TSLP
